Paper: PMC1929076
Source: Rummagene, which extracts columns of genes from supplementary tables. Genes are given as human symbols even where the study used another organism, and not in the table's order.

Column: 1471-2164-8-207-S3.xls-Additional_File_3-new-Unnamed_4
Caption: S values > 2 would be considered as hepatocyte-enriched genes. The results indicated that **3**  Additional File 3List of 327 potential hepatocyte-enriched UniGene clusters  Click here for file
Genes (202): PCYT2, APBA3, AMN, AGT, FKBP8, HMCN2, FRRS1, GYS2, CDIPT, CTSD, GRID1, SMO, F11, RABL2A, TBC1D10C, SPSB3, CCDC106, HAO1, TBCB, ASGR1, CHRNA4, MRPL12, GNMT, SLC17A9, CYP2B6, SLC16A3, PLIN4, ARG1, NPDC1, ALB, RAVER1, DAO, OGDHL, RHBDD2, EEFSEC, EFHD2, SIGMAR1, SIGIRR, CEACAM19, AKR1C4, CIB1, CLSTN3, APOC1, HHEX, STX10, SARDH, DUSP26, AMBP, SLC25A47, PAH, MGAT4B, NPW, GCGR, FASTK, FETUB, VKORC1, ZBTB48, PTPN20, SERPINA4, CCL16, PARP10, SNRNP70, MPST, PNPLA2, KY, HPX, SLC10A1, DOCK6, CLPTM1, IL27, C8B, HPD, TAT, ABCC6, SLCO1B1, FGB, VTN, EGFL7, CYB5R3, SLC17A2, PFKFB1, FES, PHPT1, COQ4, DPM3, ZNF7, PEMT, BCKDK, SYVN1, TNFRSF14, FGFR4, H1-10, PITPNM3, CD82, SNAP47, AGXT, ARFRP1, SDF2L1, NTHL1, NINJ1, ACADS, GHR, HAL, AP2S1, AP1S3, CHRD, CRP, APOA1, AKR1D1, PLG, HSD3B7, ELOF1, NAPRT, HAGH, TCIM, CYP2E1, A1BG, TMEM176B, ATF5, RASD1, APOC3, MAPKAPK2, FGF21, RTP3, GBP7, MUC3B, FXYD1, CLEC4G, NDUFA11, IDUA, CA5A, MYO1C, CPB2, DGCR6L, PTH1R, CRYAA, ARHGAP23, SLC16A2, HDHD3, HK3, SSBP4, PROZ, TRIM28, TPGS1, MIIP, ACOT12, RPH3A, TMEM63B, ITIH1, FADS6, CLEC4M, LIMS2, OTUB1, MICALL2, APOA2, APOA5, HAAO, JUNB, ARL6IP4, SLC22A1, SERPINA7, FGA, BAAT, TMPRSS11A, RNPEPL1, LTB4R2, ZNF564, FOXP2, FGG, SERPINA10, ZGPAT, FOXA2, TMUB1, CFHR5, CYP3A4, STXBP2, PLEKHF1, APOB, CSK, PALM, FUOM, RRP7A, ADH1A, PPAN, HES1, ARRDC1, NONO, APOH, CFHR1, PIAS4, F2, TMPRSS6, CLEC3B, MIGA2, RARRES2, AKR1C8, FBXL6, HRG, NOCT, PTMS, POR, DNAJC4

Column: 1471-2164-8-207-S8.xls-Sheet1-Unnamed_2
Caption: and antisense transcripts, were commonly expressed in human and mouse livers (see additional file **8**)  Additional File 8List of both sense and antisense transcripts co-expressed in human hepatocytes and mouse liver  Click here for file
Genes (142): CP, ITIH3, ALDOB, MSMO1, MTDH, C6, APOH, PCK1, SLC25A15, SF3B6, FGB, FCGRT, MAT1A, TMPRSS6, FGG, SERPING1, CAT, DCAF8, F12, UBE2H, COL27A1, MKNK2, CHD4, RBM39, CYP2E1, PAH, SERPINA6, DCAF6, APOM, ITIH2, COL3A1, SLC2A2, CBS, SLC33A1, ACADSB, ZMAT2, UTP20, MTARC2, ITIH4, SMARCA2, CFH, HMGCS1, APOC2, ADH4, AHSG, PHYH, SERPINC1, XPC, ERRFI1, MIMS2, SLC38A3, ITSN1, G6PC1, AZGP1, HS3ST3B1, GBE1, SLC20A2, ADAMTSL2, RNF167, CYP4A11, POR, HPD, AMFR, UBA1, ARID1B, ECHDC2, TF, STT3B, ANGPTL3, TDO2, TAT, BHMT2, NDUFB11, STAT3, EPRS1, USP9X, TGFB1, CFB, BKGD, ARFGEF1, PICALM, KNG1, GC, PGRMC2, APOC1, CWC15, SEPHS2, HSD17B4, SERPINF1, SERPINF2, HSP90B1, DPYS, DDAH1, NFYB, CYP3A4, DNAJC15, AMBP, FOXP1, KLF3, ABHD2, CREB3L3, HNRNPA2B1, ESD, NDUFA8, SRSF11, EIF5B, LIFR, GRHPR, LUC7L3, SUCLG1, EIF1, SLC25A3, SF1, ITPR2, TNRC6B, CYP27A1, HSD17B10, RGN, RFXAP, LAMP2, SLC38A4, SDF2L1, RBP4, SELENOO, UBE2D2, AGPAT3, F5, AK2, C3, EXT1, FGA, ACOX2, ANXA6, DHRS3, RFC1, PRRC2C, MRPS11, NPEPPS, NSMF, GLUL, HSD17B7, FTCD

Column: 1471-2164-8-207-S4.xls-Additional_File_4-Unnamed_6
Caption: cells or tissues may be an important indicator of antisense regulation [16,17]. Interestingly, among 19,**4**  Additional File 4List of sense and antisense transcripts co-expressed in human hepatocytes  Click here for file
Genes (1032): RBP1, DCAF6, NEDD4, DCX, CYP4A11, PDE7B, ZNF44, RNF141, USP9X, CDC50A, SLC38A4, SERPING1, ADAMTSL3, MRPS11, EI24, PRRC2B, APCS, UTRN, THADA, VPS52, ABLIM1, TAPBP, SMC6, QSOX1, ECHDC2, CPN1, APOB, UBE2K, TNRC6A, EPB41L4A, TLCD4, ACVR1B, OTC, ZBTB20, HSD17B4, RAP1A, ACADVL, DENND4A, PCK1, ITPR2, MOGAT2, DEK, STRAP, SPRED1, CYP4F3, SUN2, PUS3, COPS9, HM13, UGT1A6, ITGB1, CCT5, N4BP2L1, PELO, HNRNPM, PJA2, EBP, UBE2D2, AFF4, CD81, KCNH2, PHACTR4, SSR4, NF1, RALGAPB, PIK3CA, ACER3, RBM4B, TAF6L, WDR27, NEK9, TSC1, EFTUD2, EPRS1, PTDSS2, MAP2K3, EPHA1, LATS2, CNKSR3, EIF4EBP2, UFL1, CPB2, RNF144A, SNX1, TKT, SFN, GATD3, ANGPTL4, TRAF7, UBOX5, HMGCLL1, TRNAU1AP, APOC1, BCO2, ZMAT2, B4GALT1, UBA1, AFF1, SRPK1, HP1BP3, MRS2, ABI2, GOLGA3, SLC13A5, NADSYN1, ECD, ZC3HAV1, TIMM10, MORF4L2, LEO1, HDAC6, ATP7B, EIF1, PAXBP1, NCOR1, MXD1, YTHDF1, SOX5, SRSF8, PDE8A, ALDH3A2, PRKAA1, PRKCE, ERRFI1, BPHL, CRY2, FBXO17, PLIN2, KIAA0930, SERPINA1, SCAMP2, HMGCL, ARSD, ZNF644, DPYS, ST6GAL1, ABCA1, CYP2C9, SLC43A3, TCF3, MOCOS, TRIM22, CHD6, SLC2A2, CSMD3, VPS13D, PSMD6, TLN1, SERPINF1, DGCR8, EHHADH, ARFGEF1, ZRANB1, FGA, CTTNBP2NL, GBE1, XPC, SQSTM1, CCDC174, FMO5, DNAJC21, TGFBR1, P4HA1, TFR2, DESI1, NCBP1, F5, APP, DUSP10, ATP8B4, CCDC50, USP20, MACF1, SKA2, SECISBP2, ADCY9, C1S, GPSM2, FBXL7, TLE4, PAH, GLG1, SORBS1, SNAP23, AAR2, FCHSD2, SLC25A11, POP1, STEAP4, ITPRIP, PC, GLYATL1, NEDD8, SMC5, GOLGA4, CRYL1, HNMT, AQP9, PRDX3, HEXIM1, SFXN5, WIPF2, SMARCA2, PAPOLA, SF3B6, ALDH4A1, TIMP3, TMEM45A, STX17, ADARB1, PSMB4, PPM1B, TMED4, JUP, COL27A1, TTC39C, CD8A, ATP8A1, SLC39A14, TRIM66, COBLL1, MAGI1, CAT, OSR2, EIF2S1, ESYT2, HSD17B7, AMFR, TMEM120A, SERPINA6, PON3, H2BC21, GJB1, CBS, ALDH2, ITSN2, FTCD, KIAA1328, IDH1, C3, TXNIP, WASL, HSD17B11, AP3S1, ALAD, WBP4, GRAMD1A, MBNL2, PICALM, STAT5B, ZNF33A, HSDL2, USH2A, HINT2, PGAM2, CYP27A1, HPN, AKAP9, TYROBP, EPB41L2, SOX13, PER3, OGG1, SOX11, G6PC1, PGRMC2, DAB2, SPP2, ZEB2, MPL, RPS11, AP1G1, CPN2, GOLT1B, MSR1, SFPQ, INTS3, HSD17B10, H6PD, EML5, PAN2, IL1R1, SYT9, TGOLN2, MTDH, MRTFB, COG2, RHOB, FOXA1, TNFSF13, POLD4, IKBKB, EIF5B, LSM14A, KMT2E, TXNDC12, LARP1B, ANXA4, CREBL2, CXXC5, ENPP1, SLC30A9, TARS1, HNRNPA2B1, GATM, CCDC28A, AOX1, F10, ZNF281, RIOK3, CD163, NT5DC1, FBXO7, TMPRSS2, KLF11, MIPEP, UROC1, COX8A, HDGF, SLC25A37, ABCC2, GC, SPCS3, NCMAP, TRUB2, CFAP70, POGZ, ADAMTSL2, SLC16A2, SEC31A, ASCL1, NSUN2, DCAF8, PSAP, PDE10A, AJUBA, CLK1, SPAG9, CRHBP, HMGCS1, UTP18, PDSS2, GPT2, KMT2C, IL6ST, DDX17, DHRS1, CLDN1, SLC25A15, SPATS2L, SPTBN1, MECR, SYTL5, DNAH7, FAM168A, SNW1, DUSP5, KDELR1, COMMD10, ABCG1, DNAJC15, DHODH, FOXP1, NDUFB2, RMDN1, GATAD2A, CDC37L1, CTDSPL2, SSBP1, CD302, KCTD3, STUB1, SLC20A2, AKAP13, WDR33, CTSO, PON2, ADGRL1, IFRD1, CEP350, WASHC4, CTPS2, SYT17, STRN, DNAJC12, ERAP1, BACH2, CYB561A3, MAFB, PTGR3, DMXL1, COL17A1, CDC42BPA, DUSP16, NOP14, MUC20, CCL14, SLC43A1, VPS54, TBC1D5, DYRK2, KTN1, PON1, SON, SLC22A3, LRRK2, ABHD2, ARFGAP3, NIT2, OGDHL, ANKMY1, RNF167, TRIM33, IL1RAP, AGPAT3, PABPN1, CCM2, GOPC, EAPP, ISLR, CES2, RDH16, UGGT1, WDR1, PSMC6, TMUB1, ARFGEF2, ANKRD12, ARHGAP42, ESD, PIP5K1A, LDLR, ABAT, NAV2, CITED2, GCLC, IPO7, MIMS2, MOBP, CWC15, DNM1L, TOMM22, WDR26, MKLN1, FANCL, AHSG, PRPF3, C8B, SERPINF2, LRP1, CLN3, SLC25A13, NUP54, ANO1, SYTL4, EP300, INO80, ORM1, FAM53C, JTB, PDGFRB, RFXAP, NFAT5, IGBP1, POLA1, A2M, MPDZ, HPD, TFPI, CREM, NFIB, DIP2C, INPP5F, SRSF5, SF1, SH3D19, TMPRSS11D, TSPAN8, FNDC3B, KLHL36, RGN, BHMT2, PPP6R3, TUSC2, ARID1B, F2, RBP4, MED14, PRCP, ACSL1, TRIM13, YTHDC1, GART, TADA3, TEX10, VPS41, PTPRK, NDST3, THOC2, VCP, PLCXD2, EPN2, TRIM26, ASXL2, GPT, ZNF254, WBP11, XAF1, PPP4R2, AKAP1, TLN2, ITCH, MAT1A, RNASEH2C, HOOK2, AKAP6, TRIM35, ASB9, ID1, MLEC, SVIL, UROD, ADH4, MAP4K1, LRMDA, MKNK2, ESRRG, MTARC2, CD151, RELCH, GUCD1, CBY1, SELENOI, ANKRD26, ZNF148, NPEPPS, ZBTB44, PCGF3, SERPINC1, CXADR, AGL, LIFR, CELF2, SCAPER, SLC39A9, ITIH3, ATXN1, SPPL3, SLCO2B1, CFB, SYNE1, CNTLN, STK35, CAMK2D, ACOX2, IGHMBP2, EIF5, GK, STAT3, APOC2, ZYG11B, PIAS1, CCPG1, ARIH2, VMP1, TAT, NDUFA3, GATAD1, MTFR1, AIF1, ADCY10, RNASET2, FAM184A, ANGPTL3, SUPT16H, PTPRO, NAP1L4, SLC15A3, LDHD, NEURL1, CKAP2, ENOSF1, OXSR1, BOK, KLF16, PIWIL2, ASPH, TENT5A, ADAM28, SLC12A4, LBR, HRG, CREBBP, TAF11, PHYH, SURF1, TBC1D1, PROC, ARF3, F11, PNPLA2, UGT2B4, HSD11B1, C1GALT1C1, ALDH6A1, SETD2, IGFBP2, STK40, POLR2B, FST, MFSD1, ANXA6, PZP, AGFG1, RBM26, SLC33A1, THRSP, NRBP2, INSR, ARFIP2, RPS3, ZFAND5, ATG4C, ZC3H13, BRD4, MFN1, SFXN1, NPHP3, RASD1, SLC25A17, SLX1B, MBNL1, LAMP2, AMBP, ZNRF1, FGFR2, NTHL1, KCNQ3, AP2S1, PNN, GALNT13, TUT7, EBPL, PLOD2, FAM120AOS, CAMKK2, PRKDC, FGL1, DCXR, UBE3B, DMTF1, ERO1A, TRIM28, FGG, CNN3, CYP2E1, ERLIN1, CLDN12, CEBPG, TOMM20, KLF3, PRXL2A, TDO2, CLCC1, TK2, TIMM17A, TCEAL4, SULT2A1, HDAC2, RNF130, AS3MT, CHST6, EP400, NR1I3, PALMD, POU2F1, MAT2B, DAZAP1, SHMT2, TF, SLC4A1AP, GMPPA, B4GALT6, RAB5C, SPTSSA, MOB1A, IFIT3, HMCES, NSMF, NDUFA2, DHPS, CEMIP2, DDX46, PDE4D, ARNT, SLC6A1, FMNL1, ATF6, HLTF, CBR1, CRP, SYNE2, BAZ1B, AGT, ABHD17B, ZNF354C, GRID2, POR, ARPC4, CDC42SE1, GNAI2, POLE, YARS1, KLHL8, FMO3, CACFD1, KPNA1, SUPT5H, TM7SF3, MAF, MMADHC, SDS, CYP2B6, CGNL1, FUBP1, ADAP2, MBTD1, CUX2, PFKFB1, STRN3, BHLHE40, CISD1, NEDD1, ASAH1, ANK3, LUC7L3, MAP4, RTN4, AASS, CACNA1E, PTPRM, MASP2, PCM1, NOL8, BMPR2, ZCCHC24, NDUFA8, MAP3K11, CLINT1, ALG13, LRRC17, ALG2, KLHDC2, POGLUT3, RB1CC1, CALM1, ADH1B, C5, PIGK, CCL27, SLC25A3, FAM162A, C1R, USP36, AMT, LRCH2, DNASE1L3, ALDOB, GLS2, SLC39A11, A1BG, FEZ2, DCN, KIF1C, SUCLG1, DHRS3, FGB, ZC3H15, GRHPR, SRSF11, C6, ANKRD13C, FAR2, ADK, UBXN6, OGA, AKR1C3, COP1, UBE2H, GSTK1, ZKSCAN1, SAT1, HCCS, ARHGAP24, GLCE, CALD1, SOCS6, VPS39, MED23, PCCA, ENTPD5, DUSP1, RAB4A, MAPK6, AK2, UBR4, SLCO1B1, HSD17B6, TOM1, AHCYL1, SERPINA4, HS3ST3B1, DENND2B, ITIH2, GADD45A, SMARCAD1, TTN, DCBLD2, SMARCA1, CUL5, SLC13A3, MYO5B, TM4SF4, UPB1, LTBP4, SEC16A, PRP4K, BHMT, SHMT1, MED13, UTP20, AATF, SLC38A3, RELN, EPHX2, RBM39, RPL31, A1CF, LGMN, URGCP, TOPORS, NDUFB11, DECR2, TRA2B, APOM, ITIH4, HELLS, GLS, SULT1E1, BAAT, BKGD, SLC22A1, RNF213, EEF1D, SPEN, TMEM63B, HAMP, SDF2L1, RNF103, ANXA10, CYP2C8, BBOX1, RABGGTB, TMED7, GTF2H4, DNAJC10, GPAM, CPS1, GOSR1, DDAH1, HAO1, MRPL2, C4BPA, COLEC10, PTPRC, ARID4A, SPRED2, FOXN3, KIF6, PPARGC1A, DAP3, PLPP3, FARP1, NFYB, SEC63, SLC12A2, HECTD1, GOLT1A, PKN2, HMGCS2, ZNF451, SRSF9, AZGP1, MKRN1, MSMO1, CFH, EGFR, PGLYRP4, HPS1, SLC35B3, MED7, SMAD6, RIGI, ORC4, DNPH1, PRRC2C, ECSIT, SEPHS2, GHITM, IFI30, TRIB2, SLC12A8, APOH, MTCH2, EXT1, IQGAP2, SLC38A2, FIBP, PTPRN2, TLK1, ZDHHC17, ANKRD11, SELENOO, SUCO, DICER1, CORO1A, LPP, AKR1D1, TMEM18, DRG1, KNG1, CYP3A4, CCT3, ITSN1, SF3B2, SMG6, LTBP3, ROBO1, GLYAT, CSTF2T, KLF2, HIPK2, DHTKD1, CORO1C, METTL3, HNRNPDL, CREB3L3, TGFB1, HGFAC, DNMBP, NAA30, CYP2U1, FCGRT, SCP2, ACO1, SLC30A7, MTMR4, ST6GALNAC2, SC5D, CEBPA, PPP1R13B, CDKAL1, TSKU, MTMR3, SNTB1, UBE3C, PLEKHH2, ASCC2, DDX47, CTDSP1, TCF21, RFC1, ATF5, ANKS1B, TMEM230, DUS3L, COLGALT1, GSTA1, RBM6, SLC15A4, GKAP1, ATP11C, PRPF8, ZMYND8, ACOT13, TNRC6B, TRIB3, PIP4K2C, GPBP1L1, TMPRSS6, GATA6, ATXN10, TULP4, NECAB3, TSPYL1, ZZEF1, ACADSB, CEP76, QKI, SCCPDH, CD36, SERPINA7, NR6A1, GLUL, PDS5A, RNASEL, STK25, SREK1, XDH, ANKHD1, OSTC, OAT, HIF1A, DIAPH1, USP16, UFM1, GFRA1, CP, ADGRA3, SLC7A2, MTRR, KPNA6, HSBP1, LPCAT3, PCSK6, F12, CHD4, TTLL4, CCDC198, COL3A1, PAFAH1B2, KRR1

Column: 1471-2164-8-207-S6.xls-Sheet1-Unnamed_2
Caption: the hepatocytes was compared with that of published MPSS data from another 32 tissues [**6**]  Additional File 6List of antisense transcripts enriched in human hepatocytes  Click here for file
Genes (75): FGG, AHSG, RPL31, HRG, GTF3C1, HGFAC, TAT, NOC2L, FGA, ARSA, ITIH4, RGN, SPATS2L, TF, EEF1D, COLGALT1, SHMT2, SPP2, FIBP, PON3, CLDN1, AK2, CYP2C9, FUT6, ITIH2, EHHADH, CPS1, AKR1C3, ANGPTL4, MAT1A, COG4, C8A, GLYATL1, GUCD1, LTBP3, UGT2B4, BAAT, SULT2A1, ORM1, SLC25A17, GC, DCXR, ATF5, SLC13A5, SERPINA7, CYP2E1, FMO5, APOH, AMBP, ZNF474, SERPINC1, HNMT, APOC2, HPCAL4, APCS, TRIM72, GPAT3, OSR2, CUX2, F7, TDO2, SLC25A15, HMCES, FGB, INTU, SLCO1B1, CYP3A4, EIF4E, CREB3L3, RHOB, ZFP30, AP2S1, CYP2C8, MSMO1, GPAM
